Paper: PMC8918533
Source: Rummagene, which extracts columns of genes from supplementary tables. Genes are given as human symbols even where the study used another organism, and not in the table's order.

Column: fgene-13-833027.nxml--Candidate_targets; DataSheet2.docx-2-Candidate_targets
Caption: herb ingredient–compound–target network, we found five hub targets mainly interacting with quercetin and nobiletin (**Table 3**)  bioactive compounds with targetsEGFRHIF1AIL6MAPK8PPARG
Genes (5): PPARG EGFR HIF1A IL6 MAPK8
